Paper: PMC12670561 (part 1 of 2)
Gene lists read by software from the paper's tables and supplementary files (Rummagene). Names were converted to human gene symbols, whatever the organism studied; row order is not kept.

Column: mmc2.xlsx-Sheet1-Differentially_expressed_genes_induced_by_MEN1_knockdown_in_HUDEP-2_cells
Genes (2405): RRP1, VIL1, FBXW9, MSRB1, SEMA4A, BBS5, GPR137, H2AC6, CA5B, FGF21, KDM1B, TRAF3, STXBP1, NUDT8, NCEH1, PTK2B, UTP20, POP1, ZYG11A, MZF1, ARL10, SMIM14, VILL, FPGT-TNNI3K, ZDHHC9, MICA, C1orf226, RSAD2, ZNF532, GPNMB, PDE2A, VASH1, ARPP21, MESP2, ATP8A2, CMSS1, OBSL1, HIPK2, STXBP2, KCTD15, ATP7B, DHRS7, CELA2A, EEF1AKMT4, HINT2, NDEL1, SPIRE1, GPR68, CDKN2D, RGS14, STMN3, GDF11, FUT9, CCND3, AQP5, CGREF1, MAP3K21, MFSD6, PLOD2, TMEM201, ARMC10, AHSG, CYTL1, CHDH, GRIN2D, LDLRAD3, RFTN1, FRRS1L, CD320, EHD2, OAS3, BDH1, OGFRL1, RELB, ADARB1, ACSS2, TBC1D2B, ADGRD2, CD109, AQP1, IRAK2, CERS6, ARRB1, ADCY3, TNS1, MSRB3, ABHD15, RNF207, MYORG, SLC25A37, HSPA1B, DLL3, COLGALT2, CCDC86, POLR1G, SCGB3A1, PSMB9, FYN, SLC27A5, TGM1, GPX1, SOX13, BTG3, MS4A4E, SLC17A9, GSTA4, GYPB, FMOD, PRMT5, TPBG, HBA1, MOB1B, CFAP298-TCP10L, ELK3, TRMT61A, DNER, THAP4, FCGRT, CRISPLD2, RRP9, CEACAM1, DDR1, CCDC138, TCAP, ITSN1, PRDM5, GPR12, AKAP4, CCDC159, PGBDF, MAPK8IP1, MREG, AKAP19, KCNK3, WASF2, TREML2, MAP3K12, APC2, SORBS1, PXYLP1, PLLP, SH2D2A, PPP1R3G, SYN1, NRAS, ZNF81, KRT15, CDC42EP1, OR51M1, SYNGR3, AHDC1, ISOC2, WBP4, DOP1A, TNFRSF11A, SLC1A4, SH2D6, SCRN2, ETV4, MINDY4, ZNF608, EEF1AKMT3, EGR2, CC2D1B, P2RY1, HSD17B14, PPP2R5B, LILRB3, CNKSR3, KLHDC8B, TAP1, GPSM3, ALG6, KLLN, USP27X, SLC40A1, VAV3, TCEA2, MAFF, TMEM216, RAP1B, DBNDD1, TAS2R4, FTSJ3, FRYL, SLC23A2, SRRD, DHRS9, HSPA12B, MAFG, VASN, NEXN, LHX6, GJD3, TAX1BP3, TNFRSF19, MMD, HLA-A, BHLHE40, KCNK13, PKHD1L1, COBL, GZF1, ZNHIT6, PCYT1B, POLG2, MARCHF2, RIPK2, UACA, ZNF480, MEN1, CCDC152, CIB2, MRGPRE, STAP2, RIPOR3, LTF, C2CD4B, CELA2B, ZNRF3, MPND, ASB13, TNS4, NXPE3, PFKM, TUBB2A, SCML1, BZW1, RAB5B, QTGAL, SURF6, TMTC3, S100A1, SCARF1, DDAH2, NTRK1, HBG2, BCL6B, IFI44, ACE, LTBP3, WT1, STING1, EMILIN1, PRR15, VPS37B, RFX7, CHAC1, PLPP2, HIVEP2, CTSW, PRKD3, SRGN, CIBAR1, LAPTM4A, DUSP13B, PDE10A, ZC3H11C, SUSD2, RFLNB, IRAK3, ALG1L2, MBOAT7, HPN, PSMG4, PGRMC2, GPR85, ADIPOR1, TMEM86B, FBXO7, RILPL2, CYP17A1, FAM153A, DUSP7, ARHGAP44, ZCCHC24, LDHA, SPATA32, BMAL1, MTUS1, SDC2, SMIM5, IL16, RNF144B, PRMT1, YES1, ABCA1, FOSL2, ART4, MST1, ZC3H6, DISP2, TRANK1, ADM, MARCHF3, ZNF367, TTI1, BCL7A, TRIB1, ST6GALNAC6, TULP1, TMX4, NEIL2, FAM53A, STK26, PLXNC1, EPAS1, WARS1, P2RX7, PHTF2, NKX1-2, ECM1, ARHGAP45, MAP10, FAM117B, CAD, EXTL2, OSBPL10, ACTA2, GYPA, CEBPA, GOLGA8G, PRDM13, CYSTM1, PIK3CD, MCF2, MYO1E, CELF2, MOB3A, PUS7, VWA5B2, OLFML2B, PALD1, GLS, CYB5R1, RGS6, SLC19A1, TACC2, NCOA7, DCP1B, IL1R1, SGTB, SOD2, DTWD2, ADGRV1, PDZK1IP1, DDR2, PLPP1, HDAC4, IRF2BP2, CIART, SMYD5, ESR2, AP1S3, MBNL2, ZMAT1, SSR1, TIPE3, GALNT14, RUNX1, TMCC2, PACSIN1, PMP22, CPNE7, GNPNAT1, HMBS, MRM1, NEBL, SOAT1, SNPH, STK32C, TM6SF1, F2R, PARD3, ATOSB, GCM2, PTPN18, GPKOW, ZFP64, TCP11L2, NOP9, SLC39A14, PPARGC1B, MGST3, LIG4, ME3, CLDN3, GSTK1, FSTL3, FAM117A, ATG14, NOL4L, MYOF, ARHGAP27, CALB1, MACROH2A2, ZNF502, DHODH, PLEKHA7, SULT4A1, CTSO, KCNK5, CD22, ELAPOR1, PGM2, KDM4D, PIDD1, TJP2, LAMC3, CMKLR1, ULK2, FRY, EXTL3, IGFN1, COX10, COLEC12, PLCD3, IVD, VANGL1, MCCC2, SAV1, SLC75A1, TNFRSF10D, TBKBP1, UBASH3A, EGFL8, TMEM67, HSBP1L1, SYNGR1, PIK3CB, PDK3, VAV2, OR2W3, EBLN1, GDF15, PIK3IP1, FABP5, PLXNB3, IQCN, C5, FES, SLC16A5, SH3BGRL2, JAG1, TSPAN32, POFUT3, RASA4B, TMEM52, SOWAHA, OPTN, LONRF1, HPGDS, CNKSR2, BLMH, C22orf31, MYC, FAM13A, MEGF11, PYCARD, PSMB8, CACFD1, MIMS2, AMIGO1, CREB3L3, CRIP2, TUSC2, CA11, SYNC, NADK2, ABHD8, ALAS1, RTP3, GPM6B, ANLN, CHRM3, SLC4A3, TUBB4A, ODAD4, NEFH, PPP1R16B, JAG2, CNRIP1, VSIR, PROKR1, MAPK15, RHOH, FCER2, IFNGR1, IQGAP3, NRM, SMYD2, NATD1, CBARP, NT5DC4, CREB3L1, CREBRF, HOXD8, GTPBP2, RAB7B, LRRN2, UBTD1, CDKN2AIP, RRP12, FAXDC2, PLAAT4, DNAH1, FZD5, CELSR1, PAGE1, NDRG1, KIF21B, SERPINB9, MRPS12, ACBD7, LNP1, SLC66A1, MGST1, TANC2, KIT, NLRP10, ACVR1, PIGV, FAM81A, AICDA, GPR153, UBE3D, RYR3, CHST2, RUNX1T1, VWA5A, SEPTIN10, DOCK2, PIP4K2A, CCDC90B, MAP1A, SLC6A9, SLC25A32, RASGEF1A, RPRD1A, PARPBP, ST6GALNAC4, SGSH, CASKIN2, CLUL1, THNSL1, SLC12A6, CILP2, NF2, ATP6V0E2, CCDC136, PDE9A, PNOC, C11orf24, ZBTB47, LRRC37A3, MYT1, RNF11, RIN3, FAM222A, CKAP4, CHST13, HDHD2, RUSC2, CTSC, TWNK, PLB1, CHERP, L3HYPDH, RASA4, NHERF2, EPB41, MYB, SYNJ2, ALDH4A1, CDH6, DTD2, RABGGTA, RNF152, SERINC5, MST1R, ERG28, HEPH, TAF11, PLS3, E2F5, RIMS3, SLA, MRRF, ZSWIM5, IFNL4, SLAIN1, TBC1D4, FZD4, NPM3, FOXD4L1, IL17RB, SPTBN2, RASAL1, SPOCK2, GNS, ARHGAP11B, ZBED6, IL12RB2, TRIM32, S100A5, NDST1, CBX7, DHRS13, PRKCD, LONRF2, NECTIN2, SOX21, EXOSC5, PLA2G4A, LRRC27, BLVRB, SSC5D, SLC4A1, LTBP1, KCTD14, EPHX2, SMIM30, BIN1, WIPF1, ADAMTS17, LASP1NB, B3GNT3, SLC12A9, FA2H, RNF157, ABCA2, BAIAP2L1, ARMCX1, RHEX, ADAP1, LRRC69, HES6, FAM43A, COX16, SLCO4A1, EDA2R, TNNT1, PMEL, HPS4, PANX2, MYBPC2, KHK, RGS16, CA12, CABP7, TUBG2, FTCD, ACAA2, H4C8, STAR, USP13, C20orf204, ZBTB43, SCAMP5, PAGE2B, RICTOR, WBP2, ZC3HAV1L, CACHD1, MAPK6, MPV17, LILRA2, SLC30A2, SMARCA2, FBXO16, FNBP1L, HIP1, ABCB6, SEMA5A, RSRP1, HSD17B6, RHCE, RBM14-RBM4, NAT10, SPTAN1, SESN3, CFD, ATP1B4, TMPRSS11F, B3GNT7, ACTN1, FNDC10, CHCHD10, PRRC2B, ASS1, TCEAL9, EPHA2, FAM107B, SKP2, PEG3, IQSEC3, THAP10, APOC1, PPP1R1B, CFP, XK, PRR19, STAC3, DMXL2, SEC31B, TNFSF14, CNFN, PAX8, SLC16A10, DST, SHISA7, PPM1H, DCAF4, ATG9A, TMEM74, LY6G6C, CACUL1, SAMD13, KDELR3, RALB, TMEM276, EEF1A2, UPP1, POLD4, CMTM3, TRIM52, ASNS, USP2, STIM2, TTC7B, ITGB5, ANTXR2, FPR3, TULP4, HILPDA, ZNF703, H3C6, SRC, MSH4, TSPAN33, PTPN6, ASIC4, DNASE1, SLC29A3, NOTCH1, HSPB6, PRELID3B, PAH, TNFRSF13C, NMT2, PASD1, SPMIP4, TRIM24, ATF3, TESPA1, GALNT4, TERT, LYRM9, ADAMTSL4, TPD52L1, ZNFX1, USP36, EFHB, NOXA1, DNAAF11, CYB5R5, DHTKD1, TMBIM1, SEMA3G, LAIR2, IFIT1, TMTC1, ZBTB22, MPDZ, NR3C2, ACACB, ERICH2, GEM, SH3GL2, BCAR3, COX6B2, MOSMO, E2F7, KIFC3, AVIL, RIOX2, H2BC4, CFAP70, NFKB2, KIAA0513, LOXL3, SLC26A11, SLC33A2, NAP1L5, KCNC3, SMAD1, GBP4, DEXI, NREP, ESPN, RABEPK, SLC16A14, FAM162B, PPP1R18, PITPNC1, ACSL6, PDLIM2, FURIN, CDKL5, HERC5, CD58, F3, PEX19, UBTD2, SHANK1, APOL4, YOD1, EPM2AIP1, SOX4, AMHR2, TFIP11, RPIA, ZNF593, CLEC2D, ABHD17C, TRPV2, GPCPD1, PSME4, NUDT7, NUDT3, CSF1, GHDC, POLR1A, LIPG, FGF9, AMH, DDX31, FAM111A, RYR2, ANKRD13B, KCNS1, WAS, MAPRE3, NCKAP5L, EARS2, MACO1, RGCC, TAFA5, HOMER3, DNAH10, DPH2, TATDN3, PTPRS, SENP3, SFXN4, SLC6A19, TET1, LOC728743, VAV1, RIGI, MID2, TP53RK, AKTIP, MEX3A, CCNJL, OSM, GYPE, ZNF273, MUC1, MYL6, HPSE, FKBP11, HK2, RYR1, SFN, SLC41A2, LAMP3, LYAR, CRYBG1, DEF6, DNAJC28, SERTAD1, CD53, SLC16A9, SPP1, SAMD15, ACSF2, NPM1, CHI3L2, SEL1L3, JAZF1, KCNE3, JUN, LCA5, NDRG2, RAB3A, MARS2, ADAM19, FAM184B, TP53INP1, ACTRT3, CDR2L, PROCR, NRTN, SLFN14, LAG3, ELOVL7, MRNIP, ARID5A, PXDC1, FPGS, PPA1, TRIM63, LMTK3, PPP1R14A, ZNF280B, LAX1, ANKRD50, DUSP5, GPRASP1, UROS, HIGD1A, P2RY8, PAF1, TYSND1, LSM11, ADRA1D, SLC2A14, PKM, EPB41L1, KIF19, SH3GL3, BEX2, CFAP251, GEMIN5, EPHX1, GPRASP2, TES, ST3GAL2, ARG2, BPGM, NDRG3, HEMGN, LYZ, PHYHIP, FUT8, SORCS2, PODXL2, PLPPR3, GATM, APOE, TRAF3IP3, SCARB1, LRIG1, LAMA3, NR1D1, CD24, AHCYL2, CARHSP1, FRMD6, APOO, NINL, SPRY3, ZNF573, PCED1A, ZNF470, TNFRSF21, NFRKB, TMEM132C, AGTRAP, MKS1, ATP13A3, MLH3, PLXNA2, HSDL1, USHBP1, NR4A3, FBLN2, GPR75, CDC42EP3, PRSS22, TBX6, KMT5C, DSP, FAM227A, DGLUCY, CACNG8, ADAMTS7, FFAR1, TMA7B, ZNF239, C3orf18, SMIM10, TAF4B, CD47, PABIR3, KIAA0232, SYNPO2, NT5DC3, GSTP1, DYNC1LI2, CHST4, GNAZ, NBPF10, LANCL3, PLEKHF1, SEMA4G, MYO10, KCND1, DNAAF3, NPAS1, AFAP1L1, SULT1A1, MCTP1, C3orf80, BCL6, EBPL, CXXC5, GNAQ, VSIG10, TMED3, ANO5, CD163L1, PELI3, MYO1F, PIP4P1, QTRT1, OSGEPL1, LPCAT2, SPR, JAKMIP3, CYP4F3, VPS9D1, RHBDL1, ACY1, EIF4EBP2, CWF19L1, LRRC75A, SCAI, ZDHHC12, CDK15, PDGFRL, ZFYVE21, AGMAT, ATP2A3, FAIM2, PTPRM, IGF2BP2, H2AC13, GSTM4, TINCR, C1orf167, BAIAP3, MRPL12, ANKRD16, GYG1, BEX1, ABO, IL7, RRAD, C19orf38, NUDT15, NCF4, CNN1, MARCHF1, EPS8L3, CCDC92, CALB2, SLC2A1, PHF1, LBH, IFFO2, TPO, GBP5, DNAH9, APOBEC3A, CLCF1, PRKAR2B, C2orf42, PNMA6A, PALS2, ARSD, HS2ST1, SYBU, CAB39L, GTF2E1, SLC46A1, B3GALNT1, NARS2, ASPH, CARMIL2, LHFPL2, PARP16, NAGS, DNAJB5, MAP3K2, ZNF385B, BPNT2, EPM2A, SIPA1, DNAAF2, DLG3, C16orf54, DMTN, RBPMS2, ST8SIA4, NOC3L, PTGS2, NEURL1, MYO5A, TMOD2, LCP2, ST14, ACSL4, TMEM123, FGFBP3, TICAM2, RAB27A, SAMD8, COX18, RUNX2, TMEM86A, ZNF114, F12, LMLN, ZNF711, IRF5, HGH1, AQP10, MAPK12, OASL, EYA1, H2BC5, BMF, LRRC4B, CRYM, PURB, KAZN, EHD4, GM2A, KIAA0930, STRN3, MYBL1, MTUS2, TULP3, BCAT2, APH1B, ZNF471, TMSB4X, PDCL, FZD3, SQSTM1, ATP23, PTMS, PTS, TTC3, SLC25A24, ATP8B2, NKPD1, NCR3LG1, ZBTB32, DTX1, PHLDA1, NCR3, TMEM182, COL9A1, PLBD2, ZNF69, KANK1, AMPD2, ORAI2, COX17, MMP14, MAPK8IP2, MPP2, RAP1GDS1, ACAP1, STEAP1, PDE6B, KCNN4, FAM86B1, EHD3, H2BC21, YWHAH, MYRFL, PALM2AKAP2, GPR161, LPAR2, H2AC25, RENBP, SERPINE1, LAMB3, TAFA2, FBXO3, IKZF3, RORC, NRXN2, MAP3K6, ESRRG, PPEF1, TRIM29, RIMBP3, THRA, GLCCI1, ZBTB42, PYGO1, PLCL1, SYTL1, ARSB, CHST12, TGFBR2, PTGDR2, HMCN1, NQO1, ST8SIA5, KLRG2, ZFHX3, ZNF474, CMTM4, PKLR, DEPTOR, MAN1A1, SMOX, LGR4, SOD3, SUGCT, THAP6, ATP5MC1, PYCR2, ZFP42, SMIM24, TIPE2, PLAUR, FOXH1, STK17A, YEATS2, HDHD5, TRIB2, ULBP2, FAM229A, CDC5L, PLAT, PSME3, ENDOD1, KCNH4, C3, ITPK1, SH3BGRL3, ABCC3, CD81, SLC16A1, LRP5, ATP6V0A1, ATP6V1E1, CLCNKA, VAMP1, PIP5KL1, CRYAB, MAP3K5, GRAMD1A, RUNX3, WSCD2, TMEM150A, PNPLA8, F11R, AQP11, ATP8A1, BBC3, FKBP14, ALKBH6, ANKRD29, ACVR2B, CPLANE2, SRCIN1, TCF4, NLE1, ERCC8, ASL, POM121C, ASTN2, PTP4A3, NOPCHAP1, UNG, TMEM171, ZNF358, ARL6IP4, CELF3, ZNF74, FN1, ABTB2, GRAP2, HEY2, LRP1, MRPS17, DUSP8, SLC11A1, EHBP1, ACSM3, TOP1MT, BICDL1, CHST14, CRB2, ID2, CYP2S1, ESYT3, COTL1, AKR1C1, MGME1, RAB33A, MYCBP2, CDKN1B, PARP15, FGFR4, ADGRG1, ALDH1B1, SEC14L5, GRTP1, HLF, LRATD2, LAT2, PAPPA, PGM2L1, LRP3, MAML2, BCL11A, NHS, AMER1, BTG1, OLIG1, P4HA2, SPINT1, PPL, B3GNT8, TMEM200B, AREG, CSK, EPX, SPACA6, MLKL, CD9, UROD, FERMT1, BTBD18, ZSWIM4, LRRC2, CD274, CA1, HYPK, NBPF20, AZU1, ANKRD27, AQP2, HUNK, KLF2, TNFRSF14, PNMT, DNAJB9, KIAA1958, PPP1R15B, PWWP2B, H3C8, SPON2, NOP16, TUFT1, C17orf113, STIMATE, PLAAT3, DACH1, ANKS4B, KRT13, LOX, C14orf180, MRGPRG, LSR, MEIS2, TMEM263, CHST10, RCN3, CYCS, MLEC, DUSP18, TLE2, HSD17B10, DGKQ, RAB3D, SERPINB6, LY9, FXYD4, MYRIP, ZP2, GALT, FKRP, RTL9, VGLL4, TMEM129, TEAD4, SLC35D3, UTP14A, TMEM9, SPATA13, NECAB3, PCDH9, OR2B6, IGFBP7, RXYLT1, ISCA2, IFIT1B, ACTR3B, ANAPC1, APOL6, AKR1C3, RNF125, LIX1L, FAM20B, H2BC12, POP5, CD302, ARHGEF33, SCN1B, ITGB2, FOXO6, SLC2A13, TMEM87B, ARPC3, CTSH, ABCA5, SLC30A10, GEMIN6, GAL3ST1, SYDE2, KCNQ5, HBZ, MISP3, FCGR1A, SLC30A1, LY75, PLXND1, HSPA13, CERCAM, MEIOB, FCHO1, MAST1, SAXO4, THAP11, IFIT2, AGBL5, BCL2, PGR, TSTD1, FKBP7, PDGFA, USP18, ENTPD3, IL18BP, PINX1, GINS1, RAB32, ZNF783, GMPR, SP6, MEST, DUOXA2, PM20D2, ABR, PAPSS2, BTG2, C12orf75, HACD4, CMBL, LHFPL6, CAND2, PATZ1, BIN2, BID, HECTD4, FOSB, PNMA3, GPAT3, VGF, TCN1, FBXO27, ENPP4, C5AR1, AKNA, SMAD9, SKA2, ACHE, NMNAT3, AASDHPPT, RNF44, NEU1, ZBTB16, TRIB3, LRRC57, SMTN, JPH1, C1orf116, SLC26A1, NANOS1, CCDC85B, RBMS2, LRRK2, SLC25A42, PGLYRP4, SCIN, GDI1, SLC37A2, SETDB2, SLC11A2, KCTD7, DNAH8, CFL2, TGIF2, RASSF2, RHPN2, TMEM184A, RARG, PPY, NKIRAS1, CHKA, MLLT1, MAZ, CISD1, GPC5, GUK1, AGAP2, AHNAK2, FCHO2, CXCL16, UBE2H, EVI2B, TRABD2A, DNAJC18, ARK2N, DHRS4L2, GSTM3, KLC3, POU2F2, GLB1, GRN, HOMER2, TTC21A, ERVMER34-1, ACSM1, CCL4L2, PPP1R3F, DFFB, DDN, PRR7, PEX11G, PMAIP1, FAM114A1, CCR7, COA1, CES3, LRRC20, ZNF618, HMGCLL1, DUXB, DUSP23, SGMS2, ARHGAP26, SOWAHC, CDNF, SP140L, SOHLH2, RTL8B, SNAI3, EHHADH, NUFIP1, ITGAM, ANXA3, ZCRB1, CCDC6, IL4I1, POMGNT1, SESTD1, GRAMD1B, HVCN1, ZBTB4, CTSL, KIF5A, CEP83, RBM4, ADAT2, PDIA5, FILIP1L, SLC27A4, COX15, NRROS, DNMBP, PCSK4, RHBDF2, ZNF485, RGL2, RHOB, CD226, ACOT11, LRRC8B, CAVIN3, ZFP36L2, RHOBTB3, TAP2, CLEC11A, GCKR, ARHGEF16, CCNE2, H2BC8, GLUL, ADGRL1, CNR2, ABCA7, FLACC1, RAMACL, LOC112694756, BMP2, NRBP1, SLFN5, FJX1, DUSP4, NPR3, NTHL1, FAM3C, PRX, SSX2IP, LAMA1, MESD, DNM1, UBAP2, KHDRBS3, SLC35F2, GADD45A, SRPRB, H2AC16, GPRIN2, SECTM1, SYNPO2L, KCTD12, NDUFAF2, LATS2, NAPSA, FAM168A, MPP1, HLA-DPB1, FBXO41, PSD3, RIMKLB, HERPUD1, CYTH4, SLC6A16, CSRNP1, KLHL6, COL7A1, NCF1, NUDT19, HBD, SCLY, CYRIA, SNCA, DTX3, ULK1, ST8SIA1, FRMD4A, LRRC3B, TMSB4Y, MPV17L, SLC25A15, NELFCD, TMEM45A, A4GALT, CMTM7, RAB12, SLC5A6, CLN8, PNLIP, SYNE3, GBGT1, CD3D, ARHGEF40, CYP4F11, ARPIN, SMIM45, CTSE, HBP1, TMEM236, PHB2, IMPDH1, ARMC9, OOSP4A, RABL6, ZNF835, ZNF589, SYTL4, TNFRSF8, GPR135, HDAC7, HEY1, FSCN1, LCAT, ITGB3, BDH2, LRAT, LCOR, TIFA, OAF, LRRCC1, PRKCZ, PRR35, CCNDBP1, GULP1, EML1, DYNLT3, NARF, H4C4, WNT5B, TCTN2, TP53INP2, RGS9BP, ARL2BP, CGA, ANXA8, PKD1L3, ZNF79, H2AJ, CCL4, SERPINB1, KCNJ12, CD276, BET1L, SSC4D, ZC3H12D, S100A11, ATP8B3, CDCP1, CDKN2B, BIRC3, STK39, DENND2B, ZNF70, MYO3B, CEBPE, LIF, EPB41L2, EHD1, ABCA4, ANO1, OR14L1, GRB10, IGFBP4, CARMIL3, H2AC18, AKAP1, GNG2, PIK3CG, OTOP2, YPEL5, SLC28A3, ABHD5, SLC7A11, ZNF76, PLD1, DRC8, SLC10A3, RIPOR2, MVP, ARHGDIG, DOCK1, VAT1L, SIRT3, N4BP2L1, TMEM74B, H2BC11, DUSP19, PANK1, WDR35, PFAS, MORC4, SCN2A, PPFIBP1, TSPAN10, CTSB, H3C10, L1CAM, TRAM2, RHBDF1, KIAA0040, LMBR1, PTGR2, TRIM6, CYTH2, KLHL22, CHIC1, PRSS57, CUEDC1, HHIP, ALDH1A2, ATG4A, MYO1G, ELF3, HCLS1, SPSB4, PRXL2B, SDC4, STEAP1B, TRPC4, SH3BP5, TMEM121, KLHL31, FMNL1, CAVIN2, CPOX, BSDC1, MYEF2, BAG2, HERC6, OPHN1, PLK3, TAGLN, SMCO4, F2RL3, ADPRH, TSPO2, C2orf66, SRP14, COQ7, ARHGDIB, INSRR, MAP3K14, PI4K2A, PRPS2, CRK, DOP1B, CCRL2, CREM, ARAP3, CLSTN2, LIN7A, MXD3, NPTX2, RASSF5, SYTL5, KBTBD8, GRIN2A, RASL11A, KIAA1549, SLC25A48, ATP8B1, ERAL1, SCPEP1, SPRY4, SLC36A1, GALNT7, HCN3, RLBP1, PLCZ1, KLK1, OXNAD1, MPI, SLC35D4, HBG1, EVPL, KRABD2, OR2AT4, SH3TC2, ITGAX, TP73, MELTF, STX12, RYBP, TRUB1, TSNAX, HEXIM1, RIC8A, PLEK, WDR3, TIMP1, USP12, ADGRA3, CASZ1, STX3, TTYH2, RASD1, KLF5, CCDC178, DNALI1, VWA7, CD82, NIBAN2, TBC1D2, IL13, FOXN1, LRFN1, CD247, KRCC1, TJP3, GCNT1, MYOM1, KATNAL1, ST8SIA6, KBTBD11, FGD6, C3orf52, FYB1, C5orf24, REEP1, FAM89A, CASS4, CD34, ABLIM1, KLF6, RAB37, PRELID3A, PRKCQ, CARMIL1, SLC39A10, INPP1, RORA, ACYP2, KAT2B, EPS15, MBOAT1, UTP25, IRAK1, PIGW, KALRN, KLF4, PTGER1, SHOX2, NPTX1, PAQR9, C13orf46, PAK4, SPINK4, TUBB1, SPRED2, TIMP3, TMEM233, CR1L, MRC2, ANKRD33B, SLC25A43, P4HA1, SH3KBP1, IGF2, SOX6, DBNDD2, ARHGAP28, ETV6, ACRBP, ZNF215, ZDHHC18, PTPRF, TBC1D19, CXCL2, ZNF284, DNAJB2, MANBA, MPZL3, PRDM11, MAPK4, CBX2, UAP1, PLP2, F2RL1, COCH, ACTR3C, BCL9, CYBRD1, SHTN1, TRPA1, VAMP2, SUMF2, FDXACB1, CCDC78, STX1B, BAMBI, TMPRSS9, HLA-E, ETHE1, LPP, TBC1D1, METTL8, TAF1A, CEMIP2, H3C12, HRH2, STPG3, RRAGD, MAPK13, TMEM164, HSD11B2, NUDT4, NDUFB5, RAP1GAP2, COP1, NBPF26, SELPLG, TTLL7, WASL, RNF182, ACP6, N4BP3, KLF10, ALAS2, EIF4EBP3, SYCP1, TMCC3, SP5, NR4A1, OSGIN1, DNAJC19, RAD21L1, CD69, RLN3, DRC2, LDB3, SLC12A8, PUS1, RNF24, GAMT, RPP40, NR2F1, NOL6, HDAC5, ASB9, WFS1, DUOX2, PROSER1, PDE6A, TXNDC12, EIF4EBP1, S100A3, SLC22A16, NAGK, NHERF1, CTNND1, TMEM63A, EDN2, TMEM204, MYO1A, PYGL, TMEM51, ANKRD9, ATP13A2, RANGRF, THEM6, REEP6, HAGHL, TNFRSF9, MIB1, NELL2, JUP, SLCO2B1, IGSF3, PPCS, DOCK10, SESN2, ZFHX4, NR4A2, SOCS3, CSF2RB, PKP1, LYSMD4, HCFC2, DUSP16, NRSN2, PBLD, PPFIA4, RASSF8, FRAT1, PDIA2, A2ML1, ZNF165, RPS6KA2, ST3GAL5, URB1, ELOVL2, DLX4, FRAT2, ZNF596, SRGAP2B, CHMP4C, CCDC88B, MATK, GCH1, TRAK2, NHSL2, LIN7B, GOLGA4, PDE4DIP, CDKN1A, CHMP5, DEPDC7, TMEM141, CA13, RAB11FIP4, MTMR2, ERG, GCSAM, TIMM22, ANKRD24, SFXN2, SLC25A10, SPAG8, IRS1, SCFD2, CABLES1, WDFY2, TNXB, DDIT3, PARP12, RGS9, KIF26A, GADD45G, ANXA2, ZNF124, RHD, SDSL, PTGER3, CCDC61, HSD17B8, BRWD1, IGSF8, KCNT2, SARM1, RIC3, PI16, CMAS, H1-0, HS6ST1, DZIP1, TGFB3, DDX10, P2RX5, SERTAD3, NBPF14, GPD2, FUBP1, HDX, C11orf21, GPD1, PXK, TRIM10, PDK4, PTRH1, PALM3, C4orf50, CPEB4, SAT2, PDZD8, CNGA1, ZNF219, H1-2, ITPR3, ATRNL1, GABARAP, ITPR2, WEE1, NUDT13, PRAG1, IL2RB, AIG1, C8G, WHRN, ENPP5, GSN, AVPI1, PHF7, IL6ST, PODXL, ADGRL2, TNNC2, SLC10A4, TMEM97, PTPN3, SLAMF7, CIPC, TGFBRAP1, SLC19A2, GLIPR2, BRPF3, ITPRIPL1, ARHGAP25, ADAMTS14, TENT5C, TNFRSF25, FZD8, SLC38A2, BCKDHB, GAL, TRAF1, ZNF213, SZT2, GALK2, FHDC1, PLA2G4C, CPM, FAM241A, SH3TC1, GCSH, ISG20, TMEM177, MSMO1, FZD9, GAS6, FAM86B2, SELENON, FRRS1, ZNF395, DAD1, FARP1, QDPR, RASGRP2, PTHLH, HMGA2, FGF12, ITGB7, SFRP5, WWC3, CRB1, LRP12, TVP23B, CAMSAP2, H2BC6, ZP3, PRMT6, GRINA, KYNU, VWA1, C1orf54, MACROD2, GCLM, TCF15, TSPAN8, MIPEP, NCF2, MRPS26, NPY1R, DYSF, TAC3, EFHC2, HPDL, HAVCR2, SMPDL3B, B9D1, ATXN7L1, IFITM3, GIT1, DMBT1, PLXNB2, SAMD4A, MYBBP1A, CRACR2A, MAN1C1, TUBA1A, GSTM2, BTN2A2, TWF1, GRK3, DIXDC1, EI24, AHSP, C16orf86, SLC29A2, HIBADH, HPCAL1, WDR36, GAA, FAT1, RAI2, PGD, GPR63, MSS51, MFAP3L, RUNDC3A, PTPRN, PLVAP, ADAM22, PTGS1, SRM, NDRG4, YBX2, PCNP, NOLC1, CLIP4, DENND5B, EHBP1L1, SAMD10, PNPLA7, SEMA3F, IER3, GABBR1, ZFPM2, ALKBH2, H2BC7, TPRG1L, EGFL7, ACO1, LPL, RGS3, MME, PTDSS1, USP25, CNNM1, ACSS1, GPT, CD63, GCHFR, ARHGEF6, ABCB10, ASXL3, APPL2, AP4S1, SVEP1, CCNB3, MRPL4, LYRM7, S1PR4, LGALS7B, FOXO3B, GDF3, GPR176, HNF4A, DNAH6, RASGRF1, LRRC8D, FAM184A, KRT19, KIAA1191, PIK3R5, MYO5B, H2BC3, RSAD1, FBXW4, CARNS1, NKD1, NTN1, SSR3, SH2D5, XAF1, HEPACAM2, SLC35E4, E2F2, SVIP, CRB3, ITGA6, DDHD2, LGMN, NECTIN1, CHTF8, NMU, GABARAPL1, NLN, MBLAC1, IRF9, INTS13, COX7C, ATP6V1D, HPGD, CYBB, TRHDE, EXOC3L2, TMEM217, SLC66A2, CLDN4, CSRP1, TP53I13, ITGBL1, SETD6, TLDC2, TIMCC, RNASET2, PCSK9, BACH2, HMG20A, ADGRA2, POM121, HBA2, ANKRD33, MDGA1, MPZL1, NDUFV2, ARHGAP6, PDE3A, TEAD2, SEPTIN8, SOX12, ITGAL, ARHGAP1, KCNK2, KLHDC8A, QPRT, CCDC169, GSDMA, BEGAIN, FOXRED2, FAM124B, LARS2, TSPAN4, B4GALNT1, CD52, NPEPPS, BEND3, RAI14, TARBP1
